Paper: PMC11545851
Gene lists read by software from the paper's tables and supplementary files (Rummagene). Names were converted to human gene symbols, whatever the organism studied; row order is not kept.

Column: ijms-25-11586.nxml-Table_1-Gene
Genes (5): MEN1, AP2S1, GNA11, CDKN1B, RET
